Paper: PMC9197487
Source: Rummagene, which extracts columns of genes from supplementary tables. Genes are given as human symbols even where the study used another organism, and not in the table's order.

Column: fgene-13-868015.nxml--Gene_Name
Caption: had at least one risk-associated allele, and 46 had at least one protection-associated allele (**Table 1**)  Top 30 hits from Disease Target Prioritization mode analysis of “Insomnia” using StarGazerHLA-DRB1ESR1GRIN2BMEIS1MAOADNM1HLA-DQB1BMP4ATMCMTM7NKAPLGRIA1TOMM40NR5A2HDAC9MS4A6ADISC1ST6GAL1SLC22A3EFNA5NRGNDRD2RNASET2FGFR2UBE2L3YDJCCDC42BPBLAMP3ARG1CCND3
Genes (30): BMP4, HDAC9, FGFR2, DNM1, RNASET2, CMTM7, CDC42BPB, ESR1, TOMM40, YDJC, HLA-DRB1, MEIS1, UBE2L3, NR5A2, ARG1, ATM, GRIN2B, EFNA5, MAOA, MS4A6A, ST6GAL1, DRD2, GRIA1, NRGN, CCND3, LAMP3, SLC22A3, DISC1, NKAPL, HLA-DQB1
